Paper: PMC8517454
Gene lists read by software from the paper's tables and supplementary files (Rummagene). Names were converted to human gene symbols, whatever the organism studied; row order is not kept.

Column: DataSheet_1.csv--Gene_symble
Caption: respectively. Afterwards, 121 exosome-related genes were downloaded from ExoBCD database (https://exobcd.liumwei.org/) and provided in **Supplementary S1**  Click here for additional data file
Genes (118): BIRC5, IVL, FRS2, POU4F1, TLR5, CCKBR, S1PR2, DOK7, ABCB5, CACNB2, USF1, CYC1, BLZF1, CYP11A1, TPP2, TRPC5, FTH1, ADAM10, SF3B4, RIPK1, SFN, PKN2, RPL26L1, CSTB, ABCB11, ADCYAP1, SF3A2, NEUROD1, RHO, MRPL21, FAM162A, MRPL4, MEF2A, ADRA1B, ELK1, FIBP, ITGB1, CP, DCT, TSG101, ITGB7, CDC23, RPL28, TSC2, EPCAM, DTX3L, SNRPA1, MRPL15, RBM10, CASC3, HLA-DQA1, AP2S1, TGFBR1, ENPP1, RPS10, PIK3R5, CHEK2, NOC2L, TYR, MTDH, BDKRB2, HEXA, ABCB1, CASP7, MRPS30, BARD1, ABCC9, SDHA, CD24, GSTP1, EEF1A1, NANOG, ARF6, PLCB4, DMRT1, HRNR, PSMD2, IGF1R, RAB13, HOXC6, HDC, TRIOBP, DOK1, FGFR2, FTL, CDC42, DICER1, ALDH9A1, FGFR3, PRPF3, CYP19A1, CUL4A, UCHL1, GPBAR1, PSMC5, TAC1, HTR7, FZD5, GATA4, KRT14, CD82, POSTN, RANBP1, BID, ERBB2, DUSP1, CTSB, ADH1A, KISS1R, ANAPC1, GTF2I, LDHA, CD47, FGF9, CXCL13, IL1RAP, POLR2K, PIGR

Column: DataSheet_1.csv--Ensemble
Caption: respectively. Afterwards, 121 exosome-related genes were downloaded from ExoBCD database (https://exobcd.liumwei.org/) and provided in **Supplementary S1**  Click here for additional data file
Genes (120): PKN2, RIPK1, MEF2A, UCHL1, TSC2, PIK3R5, ALDH9A1, PLAU, GSTP1, FRS2, DMRT1, FIBP, ABCB1, SF3B4, TAC1, NANOG, ENPP1, TRIOBP, CP, RBM10, RPL28, CD82, ABCB11, RPL26L1, AP2S1, FTL, DTX3L, NEUROD1, HRNR, FZD5, PRPF3, NOC2L, GTF2I, DOK7, KISS1R, LDHA, CYC1, TPP2, CDC42, BID, GATA4, IGF1R, USF1, DICER1, DOK1, CD24, MRPL15, ITGB1, PIGR, ADCYAP1, ANAPC1, SNRPA1, ADRA1B, KRT14, CYP11A1, BLZF1, CD47, IVL, FAM162A, DCT, SF3A2, RANBP1, CASC3, PSMC5, TLR5, MRPL4, CXCL13, CACNB2, CDC23, POU4F1, ABCC9, HTR7, ADH1A, CYP19A1, MTDH, HDC, BIRC5, ADAM10, EDIL3, RPS10, SDHA, TGFBR1, FTH1, FGFR3, PLCB4, CASP7, FGFR2, HEXA, TSG101, DUSP1, FGF9, CHEK2, BDKRB2, POLR2K, CUL4A, PSMD2, HOXC6, POSTN, CCKBR, GPBAR1, ITGB7, EPCAM, MRPL21, S1PR2, EEF1A1, BARD1, MRPS30, HLA-DQA1, RAB13, ABCB5, IL1RAP, ERBB2, CSTB, ARF6, ELK1, TYR, TRPC5, RHO, SFN, CTSB
